Gene lists read by software from the paper's tables and supplementary files (Rummagene). Names were converted to human gene symbols, whatever the organism studied; row order is not kept.

Genes (284): ABCD3, ABHD3, ADAM19, ADAT1, ADGRD1, ADORA2A, AGK, ANKRD13A, AP3B1, ARHGAP44, ARHGEF26, ATAD3A, ATAD3B, ATP1B1, ATP2A3, AZIN1, B3GNT2, BAG3, BASP1, BCLAF1, CAMK1D, CBFA2T3, CD180, CD300A, CD86, CDC16, CDKN1A, CEP70, CEP78, CFAP298, CHCHD10, CHEK2, CHI3L2, CHID1, CHST11, CHST4, CHTF8, CLN6, CNKSR2, COL5A1, CPEB4, CPNE5, CRELD2, CSE1L, CSK, CSRP2, CTPS1, CTSZ, CXCR5, CYP39A1, CYTH4, DAAM1, DFFB, DHX29, DHX35, DNAJB1, DNAJB5, DNAJC10, DNAJC11, DOK3, DSCC1, DTWD2, DYNC1I1, DYNC1I2, DYNC1LI2, DYNC2I1, EAF2, ELF4, ELL3, ELOA, EPB41L4A, EPCIP, EPSTI1, ERCC2, ERCC6L2, EXOC5, FARSB, FASTKD1, FASTKD2, FCGR2B, FCHSD2, FCRLA, FLAD1, FOXI1, GALNT14, GALNT7, GATM, GCFC2, GCNT2, GNS, GPD1L, GPR18, H2BC14, HDAC9, HELLS, HES1, HSPA4L, HTT, ID3, IFT38, IGF2BP3, ITGAL, KBTBD11, KCNK12, KCNN3, L3MBTL2, LAP3, LAT2, LCK, LGALSL, LIG1, LIMA1, LMAN2L, LPCAT1, LPCAT3, LRPAP1, LYRM7, MAB21L1, MAN1A2, MAP1A, MAP1B, MAPKAPK3, MCUB, ME2, MGAT3, MGLL, MNAT1, MRPL1, MRPS11, MSH6, MTHFD1L, MTREX, MYO1E, MYO5A, NAP1L4, NAV2, NCOA5, NDRG4, NECTIN1, NISCH, NKTR, NLRP2, NOC3L, NOC4L, NOL8, NOP14, NREP, NSUN2, NT5DC3, NUDCD3, NUP107, NUP188, NUP43, OFD1, P2RY8, PAAF1, PAG1, PALD1, PARP9, PASD1, PBX2, PDE9A, PEX3, PHF19, PIK3AP1, PIM2, PITRM1, PKN3, PLAA, PLCG2, PLEK, PLRG1, PMEPA1, POLA2, POU2AF2, POU2F1, POU2F3, PPFIBP1, PPID, PPP4R3B, PPP6R3, PRAME, PRKCD, PRKCI, PRR3, PSMD1, PTPN7, PTPRCAP, PTPRJ, PUS10, PUS7L, PVRIG, RALGAPB, RALGPS2, RASSF2, RCOR3, RETREG1, RGCC, RMDN3, RNFT1, RPS6KA1, RRP1, RUFY1, RUNX3, SCAMP5, SCFD2, SDF2L1, SEC23IP, SERPINA9, SERPINB9, SERTAD1, SERTAD2, SFR1, SFT2D1, SIAH2, SIGLEC10, SLC16A6, SLC17A9, SLC1A4, SLC25A12, SLC25A53, SLC2A6, SLC43A3, SLC68A1, SLC7A11, SMCHD1, SORBS2, SPAG16, SPIB, SRL, SRSF7, STAT1, SULF2, SUZ12, TASOR, TBCD, THRAP3, TLCD1, TLR10, TLR9, TMEM143, TMEM214, TMEM62, TNFAIP2, TNFAIP8, TNFSF15, TNS3, TOB1, TPK1, TRAF4, TRAK2, TRAPPC12, TRIM69, TRIM9, TRMT6, TSPAN15, TTC12, U2SURP, UBE2G2, UBLCP1, UBR1, UBXN11, USP13, USP9X, UTP14A, UTP20, UTP6, VAV1, VPREB3, VPS33B, VPS36, VPS52, VPS54, WNT5A, WRAP73, XRCC2, XYLT1, ZMYM3, ZMYND8, ZNF296, ZNF385A, ZNF516, ZNF532, ZSWIM5
Column: CAS-114-4691-s004.xlsx-down0_5-Unnamed_7; CAS-114-4691-s004.xlsx-down0_5-Unnamed_11
Caption: increase in 222 genes (Table S5) and a <0.5‐fold decrease in 296 genes (Table **S6**)  Table S6  Click here for additional data file

Genes (5): ACTB, BTG2, CD180, TP53INP1, YPEL3
Column: CAS-114-4691-s005.docx-0-Gene
Caption: RNeasy Mini Kit (Qiagen). Primers were purchased from Hokkaido Systems Science Co., Ltd. (Table **S1**)  Table S1  Click here for additional data file

Genes (203): ABI1, ACSM3, ACVR2B, AMFR, ANKRD6, AOC3, APBB2, ARHGAP21, ARL4A, ATP6V1E2, ATP6V1G2, BACH2, BCAS4, BEST3, BLCAP, C16orf46, C18orf54, C20orf96, C2CD2, CA6, CALML4, CASTOR2, CATSPER3, CCDC30, CCNG2, CDKL1, CDKN1B, CDT1, CEP72, CILK1, CIPC, CITED2, CLCN6, CLDN15, CLEC2B, CLK1, CLK3, CLK4, CMTM1, CMYA5, CNNM3, CNOT6L, COL9A3, COQ8A, CRAMP1, CREBRF, CREBZF, CSNK1E, CTDSP2, CTNND1, CTRL, CXCR4, CYTH3, DEPP1, DIPK1B, DMGDH, DNAAF11, EFCAB12, EFCAB9, EIF2AK3, EPHX1, ERO1B, FBXO30, FCMR, FNBP1, FNDC3B, FOXP1, FOXP2, FST, FURIN, GAB1, GABARAPL1, GLMP, GLUL, GPR183, GRAMD1A, GUCA1B, HBP1, HCK, HINFP, HLA-E, HSD17B11, HTR2B, IFT57, IL16, IL2RA, INAFM1, ING1, ING4, IQUB, JAK2, JCHAIN, JMY, JUND, KDM3A, KLHL2, KLKB1, KREMEN1, LDLRAD4, LEAP2, LETMD1, LRRC27, LUC7L, MC1R, MFHAS1, MIS18BP1, MXI1, MYLK, MZF1, NAIF1, NDUFA3, NKAP, NPPA, NR1D2, NR3C1, NR6A1, NT5C2, NXPE2, OVGP1, OXLD1, P2RX7, P2RY14, PACRGL, PANK2, PARP16, PELI2, PIK3CD, PIK3IP1, PIM1, PLEKHG1, PLPP3, POGZ, PRDM15, PROSER3, PRPF3, PRTG, PTBP2, RAB43, RAG2, RAPGEF2, RBM20, RCBTB1, RCSD1, RGS1, RGS16, RNF13, RNF41, ROR1, RPIA, RRM2B, RUBCNL, SAT1, SATB1, SAV1, SDCBP2, SETD1B, SGCE, SIPA1L2, SLAMF6, SLC30A4, SLC38A2, SLC44A1, SLC44A2, SLC8B1, SNX30, SPRING1, SSPN, STAT2, STK17A, STX7, SYNE2, TAGAP, TBC1D15, TBX19, TCP11L2, TESK2, THRAP3, TIFA, TMEM154, TMSB15B, TNFSF10, TOX, TP53INP1, TRAM2, TRMU, TSC1, TSC22D3, TSGA10, TTLL3, UBFD1, USP53, VPREB1, VPS11, VSNL1, WASF2, YAF2, YPEL3, ZBED11, ZC3H6, ZCCHC10, ZEB2, ZNF101, ZNF595
Column: CAS-114-4691-s007.xlsx-up2_0-Unnamed_7; CAS-114-4691-s007.xlsx-up2_0-Unnamed_11
Caption: concentrations for 6 h commonly resulted in a >2.0‐fold increase in 222 genes (Table **S5**)  Table S5  Click here for additional data file

Genes (85): AAK1, ADAMTS6, AFF1, AQP5, ARRDC3, BCAS3, BCL2L11, BDKRB2, BMPR2, BTG2, C2CD2, CARD19, CASTOR2, CCDC150, CCNB2, CDK19, CDKN1B, CHMP4C, CLEC4C, CLK1, CREBRF, CYTH3, CYTIP, DNM3, DNMT3B, FAM117B, FGG, GALNT14, GOLGA6L9, HDAC7, IL10RA, IL6ST, IL9, INPP5D, MARCHF8, MTUS1, MYEF2, MYORG, NADK, NCOA2, NGEF, NXPE3, OSBPL11, OTUD6B, PCMTD1, PDE4B, PHYH, PIK3C2B, PITPNM1, PLEC, PNRC1, POPDC2, PP2D1, PPM1B, PYM1, RAB13, RB1CC1, RDM1, RPRD2, SBF2, SECISBP2L, SEMA4B, SH2D3C, SLAMF6, SMYD3, SPATS2L, SPTBN1, TCEA2, TCF4, TCP11L2, TENT5C, TMCC2, TMT1A, TNRC6B, TRABD, TSC22D3, YPEL3, ZEB2, ZFC3H1, ZKSCAN2, ZMYND8, ZNF101, ZNF831, ZNF852, ZNF860
Column: CAS-114-4691-s002.xlsx-List1-up1_5-Gene_Symbol; CAS-114-4691-s001.xlsx-List1-up1_5-Gene_Symbol
Caption: 18 genes were commonly upregulated >1.5 folds (Table S2) and downregulated <0.67 folds (Table **S3**)  Table S3  Click here for additional data file

Genes (43): ADCY3, BPHL, C1orf122, CCDC81, CD180, CD1C, CHAC1, COCH, CYB5R5, DDX28, DESI1, DOK3, E2F8, FERMT3, GK, GREB1, HSF2BP, IFIT1, IFRD2, KBTBD11, KBTBD8, KCNN3, LILRA4, MBOAT7, MCOLN2, METTL1, MTARC1, MYRFL, NFKBIE, NR2C2AP, PDGFC, PEX5L, PLEK, PNO1, PRR3, PYCR3, RRP9, SCN1A, SIAH2, SLC25A53, SRP72, TAP2, TCF19
Column: CAS-114-4691-s002.xlsx-List1-down-1_5-Gene_Symbol; CAS-114-4691-s001.xlsx-List1-down-1_5-Gene_Symbol
Caption: 18 genes were commonly upregulated >1.5 folds (Table S2) and downregulated <0.67 folds (Table **S3**)  Table S3  Click here for additional data file

Genes (17): ADCY3, BPHL, CD180, COCH, DDX28, DESI1, E2F8, GK, KCNN3, MCOLN2, METTL1, NR2C2AP, PEX5L, PLEK, PNO1, PRR3, PYCR3
Column: CAS-114-4691-s002.xlsx-List5-down-1_5-Unnamed_13
Caption: 18 genes were commonly upregulated >1.5 folds (Table S2) and downregulated <0.67 folds (Table **S3**)  Table S3  Click here for additional data file

Genes (24): ARRDC3, BTG2, C2CD2, CCDC150, CCNB2, CDK19, CHMP4C, CLK1, INPP5D, PIK3C2B, PNRC1, RDM1, SEMA4B, TCEA2, TCF4, TCP11L2, TENT5C, TMT1A, TNRC6B, TSC22D3, YPEL3, ZEB2, ZMYND8, ZNF852
Column: CAS-114-4691-s001.xlsx-List5-up1_5-Unnamed_13
Caption: with microarray revealed that 27 and 18 genes were commonly upregulated >1.5 folds (Table **S2**)  Table S2  Click here for additional data file

Paper: PMC10728023
